Gene lists read by software from the paper's tables and supplementary files (Rummagene). Names were converted to human gene symbols, whatever the organism studied; row order is not kept.

Genes (23): SUSD2, CYP2W1, BCAM, ASGR2, TCF7L1, PRSS1, HMGA2, RNF182, IGSF1, GAL, COMP, FABP3, TNNT1, GPC3, ETNK2, GATA5, SMTNL2, RBP4, TKTL1, FRAS1, HIF3A, HIC2, MYO18B
Column: 41416_2021_Article_1271.nxml--Symbol
Caption: 23 molecules with high expression were identified exclusively in the hepatic recurrence group (Table **1**)  List of genes overexpressed in gastric cancer tissues from patients with hepatic recurrence within 2 years after curative gastrectomyLog2 FCETNK2FABP3TCF7L1FRAS1RNF182CYP2W1PRSS1RBP4GALHMGA2ASGR2SMTNL2COMPBCAMHIF3ATNNT1GATA5HIC2SUSD2MYO18BGPC3IGSF1TKTL1

Paper: PMC8039033
